Source: Rummagene, which extracts columns of genes from supplementary tables. Genes are given as human symbols even where the study used another organism, and not in the table's order.

Genes (19): ALDH1A2, ARNT, BCAS1, CELSR2, CYP24A1, DGAT2, DOCK7, FDPS, FLG, FOXO6, GALNT2, HAL, KLK10, PADI1, PDILT, PLA2G3, RER1, SEC23A, SULT2A1
Column: 41598_2024_64649_MOESM1_ESM.pdf-5-CYP2R1

Genes (16): ALDH1A2, APOC1, CETP, DSG1, HAL, HMG20A, LDLR, LIPC, NPHS1, PDILT, PEAK1, SEC23A, SERPINB11, SLCO1B1, STAP2, TM6SF2
Column: 41598_2024_64649_MOESM1_ESM.pdf-6-POU2F3

Paper: PMC11192928
